Paper: PMC10138191
Source: Rummagene, which extracts columns of genes from supplementary tables. Genes are given as human symbols even where the study used another organism, and not in the table's order.

Column: pone.0284949.s002.docx-0-PLEKHN1
Caption: performed using R; implementation details for the purpose of reproducibility are shown in the **S1 Appendix**  Details regarding DNA methylation methods, table showing additional DNA promoter sites.(DOCX)  Click here for additional data file
Genes (48): LGALS12 IL24 SPMIP3 CHRM4 SHISAL2A NPPB PRG3 IFITM1 PHLDA2 S100A3 TAS1R3 CHRM1 S100A2 AKR1C2 S100A4 SH2D2A CAPN2 PTGDR2 GALE CAVIN3 NTRK1 SFN ANKRD1 IL6R PKLR LZTS2 LDHA LYPD8 PCSK9 ECM1 KLHDC7A DENND1B RAB3IL1 LENEP FCGR2A EDN2 SLAMF8 HJV GJC2 FXYD4 INPP5A PTPN7 ARTN CHI3L2 MUC1 PRLHR KAZALD1 SLC67A1

Column: pone.0284949.s002.docx-0-POU6F1
Genes (41): CEBPE MTA1 SLC25A29 SMAGP KRT80 TYRO3 LRCOL1 BRICD5 F7 F10 ASB2 NCKAP1L HNF1A HOXC4 WDR90 SEPTIN12 THOC6 TLNRD1 PSTPIP1 MPG IL32 CCDC88C KRT86 HCFC1R1 RAB11FIP3 LTK EPB42 PTX4 SMIM22 ZFP36L1 ALPK3 INF2 KDM2B CIITA P2RX7 FSD2 MAX BICDL2 TOMM20L PLCB2 RHBDF1

Column: pone.0284949.s002.docx-0-BCOR
Genes (48): DYSF ANKRD40CL CD79A UCN PTPRH PLIN4 NOTUM BST2 CLEC11A TMEM190 SOST ERN1 ALLC SEMA6B CYP4F12 DENND1C SAXO3 EVPL ZBTB32 KLF1 IL1R1 ANGPTL6 FCER2 SIX5 FXYD1 COLEC11 LBH DUS1L ZAP70 FNDC4 HRC CEP290 CD37 ATOH8 TYROBP ARSG ST6GALNAC1 P2RY11 TMEM145 SMIM24 PPP1R15A MVB12A RLN3 TRPM4 GCKR SPATA20 WNK4 ZNF296

Column: pone.0284949.s002.docx-0-NOL12
Genes (44): TMEM156 SESN1 GNAT1 TLR1 B3GALT4 DUSP1 SLC6A11 PDLIM4 SEMA3G TLR6 SEMA3B NCR2 GPR151 BAIAP2L2 SLC17A2 WHR1 LTA ZSCAN31 TNF UQCC5 LIMCH1 CANX COL7A1 CFB CD80 FAM131A SACK1F CBY3 TREML2 IL17RE CYP2W1 PSORS1C1 IDUA SLC12A7 DGKQ CEP57L1 LST1 CHRD PARVG TRIM27 NT5DC2 HSD17B8 THPO CSNK2B

Column: pone.0284949.s002.docx-0-MIR4669
Genes (46): ALDH3B1 LTBR SCNN1A LCN8 CD68 SULT1A2 HRCT1 MTFP1 MROH6 AQP3 TNFRSF13B CLCF1 SLC34A3 PLBD1 TSKU CD19 ARHGEF39 PHLDB1 LRP5 PITPNM1 C1QL4 TPD52L3 EVPLL SH2D3C C3AR1 FOSL1 TMPRSS4 SLC25A18 GRB7 MX2 CA9 LPAR5 FGF23 RAB30 KRTAP10-6 CSF3 MRGPRF NINJ2 TJP2 CARD9 ARL5C PPIL2 MFAP4 MFAP5 NR5A1 KRT15

Column: pone.0284949.s002.docx-0-CA7
Genes (48): TMUB1 CTHRC1 LSMEM1 GGT6 AGXT FHL2 LY6E STAR IFNGR2 KLHL38 ASGR1 SRC IFRD1 TM4SF5 SOCS1 OCSTAMP MMP9 RHBDD2 DPEP2 CYBA TLDC2 PTP4A3 RRAD CES3 SIPA1 NGEF TGM2 ITGAL ASGR2 SLA2 MYBBP1A COTL1 INPP5D ATG9B WNT6 SPDYC BPIFB2 FASTK SPAG7 SLPI PRSS8 JRK DDC LIME1 KEL KLHL30 LAMA5 HSD17B2
